Gene lists read by software from the paper's tables and supplementary files (Rummagene). Names were converted to human gene symbols, whatever the organism studied; row order is not kept.

Genes (976): TOPBP1, THRA, CPSF4, PIK3R1, CRTAM, RAC2, SMC2, FBXO4, TMPRSS2, PFKFB3, ANKH, RRM1, MRPL37, EEF2, ACAD8, AQP9, SLC6A6, NF2, HCCS, FABP1, RASSF2, ARPC1B, RRP12, F7, GLIS2, CPSF6, AK2, GLDC, CTPS1, KIF20A, PLAU, CKAP2, SFXN5, EML4, PPDPF, USP4, RAD54L, FGG, NARS1, RUBCNL, FBLN1, ALDH4A1, NHERF1, COL1A2, ACAT2, SGMS2, CYP39A1, PSMA5, CREM, RPS15, MRPS18A, MARCKSL1, RGS18, ZDHHC6, PGAM1, MCAM, ARG2, ABHD5, CLUH, CENPA, ELOVL6, ADSL, MRPL33, AKR1A1, ASXL1, C1QC, PSMC6, HPS1, SCIN, AHCTF1, GAS6, CYRIA, CCNA2, CERCAM, HHLA2, ABCC3, CPN1, HPF1, RPS24, FAM20A, OAT, CDC20, TRMT2B, NARF, LPCAT3, SMO, LY96, ST13, AP1AR, AKAP1, THBS2, RACK1, DDB1, LMAN1, ARHGAP10, PRPS2, ACSS3, NSUN4, CLDN2, HMMR, RPIA, PRRG4, ANP32E, CLN6, AP2B1, ABCD4, COX7A2, ME1, NDUFA8, ATPAF2, ACO2, CACNA2D2, SKA3, MT4, IGF2BP2, PRXL2A, SMARCB1, EEF1A1, HSCB, LRATD1, NUSAP1, IGF2BP3, EBNA1BP2, DTX4, HDAC1, G6PC1, CCNB2, PALD1, SNRPB, POP5, CENPT, GATA4, COL5A2, ATG13, NDUFA5, MTFR2, PTPRC, LHPP, NT5DC2, DDX54, SAMTOR, ADCY1, SLCO2B1, TWF2, EIF4EBP1, HLA-DMA, PDE4D, STK25, C1QB, HMGN3, ABCG5, RALGPS2, MARCO, GNPNAT1, RALBP1, GUSB, RPL4, MRPL3, SNX11, SORL1, PBK, NLRC3, ALG14, BUB1B, ABI2, SRSF1, ARRDC1, OSGIN1, NR2F6, DBNDD2, NOXA1, TMEM69, MRPL9, NECTIN1, ATP2B2, LGALS2, HMGCS2, PSPH, POLR1A, EXOC8, ENTPD6, MCM5, PEX14, LMF2, IL18, LCP2, TTPA, RNPEP, ATAD5, QDPR, KIF11, FANCA, ITK, DYNLRB2, CYCS, ELP6, ACAA1, NIPSNAP2, MMP9, FOXG1, FASTKD1, TINAG, PIPOX, PARD3B, SLC31A1, CDK2, WDR90, CHEK1, MAT1A, TNNC1, ADK, H2AC20, VPS72, PYGL, HID1, MRPS5, IFRD1, AK4, HNF4A, EIF5A2, LMNB2, LCAT, BST1, SLCO1A2, ARHGEF10L, KIFAP3, BZW1, KPNB1, NEK2, C7, NRSN1, CARD11, NCAPH, SSBP3, BAG3, CBR4, GANC, ABCB11, CD247, INHBA, DCTD, NR3C2, RPS15A, RPS2, PKP2, SLC20A1, TRAIP, ITGA4, TBCEL, VWCE, TK1, BSG, HOOK1, GALK2, RAPGEF2, SLC16A2, SETX, SRSF3, ETFA, ILK, OTUD6B, RABL6, TICRR, EIF4H, TMEM263, IGFBP4, DAZAP1, AURKA, IVD, SBF1, CEP131, CEBPB, ARRDC4, INSIG2, NUDT16L1, ARHGAP15, LSM11, LIPC, ILF2, CHIA, UHRF1, PSTPIP1, MAP3K8, RARS1, HLF, MELK, PLEKHA2, AIFM2, SEC11A, CD74, MYCBPAP, DTL, ACSF3, LIPI, NAGA, IYD, RPLP0, MRPS26, XPR1, LARP1, SRSF7, PRKACB, CYTH4, TSLIG1, VANGL1, PDHX, SMPD1, FASTKD4, LAPTM5, PALMD, PID1, UBE2C, DNAJC2, MRPL21, LYAR, H4C15, BMAL1, HAO1, IGSF6, NIP7, UQCRC1, BRCA1, NDC80, COL4A5, MRPS31, GADD45B, RHPN2, NIPAL4, POLDIP2, SLC25A39, PWP1, HMGCL, SAMM50, CDC45, BNIP3, ITGBL1, CDK1, LAP3, TPPP, SLC4A2, MRPL2, GRHPR, SUMO3, COTL1, KCNMB1, FOXP2, HMGB2, CTSS, SLC16A6, RPN1, POLR2D, SPTBN5, DDRGK1, NTMT1, EIF4G3, NUCLEOLIN, CDKL5, UQCRC2, INSIG1, COL5A1, MYLK, CD3E, PLK1, CCT8, NDUFS1, DICER1, WDR5, HDLBP, SLC2A2, RGS5, SIGIRR, BARD1, B2M, GPX3, PLPP1, COMTD1, VSIG10, SLC7A6, GOT1, NFKBIA, RPL3, ACP6, DRAM2, PSMD2, IL7R, PPIC, NDUFA10, CNNM2, ADAMTS2, CHMP4C, HSPA9, PTGER4, GNMT, GMPR, PTK7, AHSG, FOXA1, SEC24D, PLD5, CTH, ODF2, IFTAP, HDHD5, UNC13B, JCHAIN, PLK4, VCAM1, AQP11, RNF43, NOB1, DHTKD1, SPC25, FANCL, CNBP, HDAC2, ILKAP, LAPTM4B, TMCO1, FDX1, MICOS10, ESCO2, NDUFB6, PTGS2, ACSM3, SLC6A14, GATM, SLC9A9, SIGMAR1, POLA1, TRMT10C, YKT6, G0S2, HYCC1, GINS1, ATP5MC1, ZGPAT, PIGS, CCKAR, TXNDC11, ABHD12B, UBE2J1, NAV2, ASCC3, WNT5B, MTIF2, PABPC1, BRCA2, ATP5MC2, SREBF1, B4GALT2, UBAP2L, VIM, EPHB2, DKC1, RHOT2, SRL, SLC25A5, VPS26B, CYB5R2, FABP7, NQO1, AGPAT3, LHFPL5, LACTB, COXFA4L3, EPCAM, KLF11, TUBA1A, SOCS2, TARBP1, SLC25A3, PHB2, HTR7, CDCA7, BTK, CD83, HSPE1, STAT1, HABP2, STOML3, IRF1, ELOVL5, THOC5, CXCR4, TWF1, DEPDC7, FECH, ATP11C, CDCA3, SFSWAP, BAMBI, RB1CC1, YBX1, EREG, OGDH, MAN2A2, ATP10D, WDR3, DUS1L, FADS6, KLHL15, TSLIG3A, KLF13, MYBL2, GOLGA7, GET4, IGF2BP1, DNAJC11, STARD8, HAGH, TTC36, AIMP2, DOHH, ALOX5AP, NUCKS1, LDHB, IPMK, MFN1, IRF8, MCTS1, GLT8D1, ASB9, RPS6, MCM6, TKT, FARS2, GPR39, RTN4IP1, GFRA2, ACAD9, IL16, TSPAN1, NDUFV1, TM6SF1, CDKN3, MOCOS, KANK4, ASS1, MCUB, CENPM, PPP2R2C, MCM10, CRYZ, MICOS13, KPNA2, NPM1, MCM3, ITM2B, LYN, PTPN5, MRPL46, SRRM1, PRKAG2, TMLHE, VWA8, ATP5PD, XPO5, PRKAG1, DSG2, CIT, FBH1, NDUFS3, XRCC6, ECI2, CYB5A, HMGA2, DSCC1, GPHN, MTCH1, RRP7A, RAD52, CANX, CHP1, JAK2, PTPN6, CST7, SALL4, ADGRG6, LAMTOR2, FAH, PLEKHF2, RSAD2, PPP1R7, PMPCB, LRPPRC, AKR1D1, TPX2, PIP4K2A, ACTG2, CLU, OGG1, VAV2, COL3A1, MAST2, HACL1, IL2RB, TEX264, SIRT2, DNAJC27, LMNB1, MAP2K6, LITAF, ERH, ZBTB46, SLC16A1, MMP15, CASP8AP2, SLC17A9, GLUL, ABCD3, MTPN, CLSPN, PITRM1, MED6, NTM, FABP5, TMED10, HSP90AB1, TP53I11, SRSF6, PRIM1, CCDC137, SNRPD1, ABHD12, EPSTI1, HPSE, LAMP3, HADH, MRPL44, RPLP1, COX4I1, CCL5, CEP55, UGP2, PRELID1, CDK5RAP3, ZPR1, RFC2, MLXIPL, CFD, PPIB, PDSS1, RPSA, POLR2C, RAD21, FNDC1, PDHB, SLC2A6, UQCRQ, ZNF385B, APOA5, TBC1D9, BCKDHB, FKBP3, KLHDC4, U2AF1, ARHGEF26, ZAP70, REPS2, CALR, SNRPG, FSTL1, FBLIM1, ATP5F1C, POLR2H, MGME1, TERF1, GAMT, ATP5MC3, CDC7, AKR1B1, SMOX, GCSH, TRIM24, DPYD, TMEM183A, FRY, SLC25A25, NDUFB2, CEPT1, DHRS7, SAP130, MRPL10, CSF1R, MUSK, WDR4, TPM3, SDC1, ACAT1, COQ7, NCAPG, ACACA, COX6A1, AIFM1, PITHD1, SLC1A1, NUMA1, TNS1, METTL15, IGFBP2, TYMS, FASTKD2, DHX30, ITGB2, PPARGC1B, NUF2, TRIM2, SLC7A10, TPST1, C12orf75, RPL9, ITGA3, CENPK, DOT1L, ESD, EZH2, CHODL, NPEPPS, UTRN, TRAPPC12, HIBADH, PTPRU, ADAMTS17, TANGO2, GPR174, PGAP3, PRDX1, PDIA3, BLMH, LGALS3, NHLRC3, RAN, ACADL, SLC2A13, NDUFS7, ZBTB16, COQ10B, PSMC3IP, CENPH, LCP1, SRGN, CSRP2, PHGDH, GIT1, JMJD8, SLC51A, RGS1, IFI30, HPGD, NMI, CDH1, DRAM1, PMP22, TBC1D1, MYO1B, CPD, GZMA, MRPL45, UTP20, TRAM2, GPR137B, RAB17, MDH2, ANXA11, MYH15, HNRNPH3, DROSHA, ONECUT1, LNPEP, DLD, BUD31, ASB2, NRDC, RBM33, ASPSCR1, LPL, TMED3, BCLAF3, CD8A, NDE1, PSMC5, SPI1, HMOX1, SDSL, YEATS4, SLC25A4, NCF4, EOMES, SLC38A10, NMRK1, LOXL1, UPP2, ATP5F1B, NDUFS4, RBBP8, MRPL13, DCK, NCAPD2, CNOT8, NAT10, FARP1, CENPL, DNMT3A, SPP2, FLII, RPN2, PROX1, ABCG8, ERBB3, MFSD1, ITPA, LSP1, FARSB, RFC4, DOCK2, MOSPD1, MYO1F, IL33R, SERPINF1, CTSB, ATP5F1D, SVEP1, PAQR7, CKB, SLC22A16, YTHDF2, GATA6, KNSTRN, ETNPPL, KIF18B, MRPL18, SESN1, AGPAT4, BIRC5, MANF, CA9, TP53BP1, DLC1, PLK2, TIMM17A, PIGR, LTA4H, FAM162A, MYOM1, AGL, MIMS1, NDUFB5, RAD51, FARSA, GSTZ1, ICOS, GINS2, WEE1, TRIP13, NGF, AGMO, CRELD2, ERBB2, CLPX, EXO1, ECI1, SLC19A1, AMDHD1, IDH2, RPL22, PPARG, ATP2A2, FGFRL1, AMN, NDUFB1, HAAO, GRB14, HNRNPA3, FGFR3, PHKG1, UBA7, LIMK1, COQ9, MMP23B, C11orf52, HHEX, DECR2, ACOT8, CHTF18, TBL3, CFL2, ATP5PF, PSMD3, CP, RCN1, MCPH1, CCNF, ARHGAP1, NGLY1, CRYL1, IAH1, PLXNC1, ADAM10, CHCHD2, RIF1, NDUFV2, IARS2, SNRPC, TCEA2, TFRC, GLO1, ACE2, LONP1, SLC40A1, ETNK2, ARHGAP25, PHKA1, TOP2A, SMC4, ASMTL, SRSF5, NDUFS6, CHCHD3, ACSM5, KDSR, KDELR2, AARS1, CPT2, SMARCE1, ZNF367, G2E3, GLCCI1, APOA1, SEPTIN7, BACE2, ATP5MF, AK1, MTERF3, SCP2, HADHB, SUPT6H, MRPL47, SHMT1, SMC6, MGST1, PMPCA, PFKL, FN3K, RACGAP1, AP3S2, MEMO1, USP3, TRAP1, TBX3, PTPRK, FETUB, SLC6A9, AGT, EEPD1, WDR77, FGFR4, BUB1, FN1, HP1BP3, MRPS9, CYP7A1, PHYHD1, MST1, MED24, RCL1, CHN2, GCDH, FOXRED1, KIF15, SNRPF, HNRNPH1, SDF2, AHCYL1, DNAJA4, RIN3, COPS3
Column: 12864_2018_4891_MOESM7_ESM.xlsx-Sheet1-Unnamed_4
Caption: and trans-regulate 4 and 1394 differentially expressed mRNAs in the present study (Additional file **7**)  Table S7. The differentially expressed target protein-coding genes of the differentially expressed lncRNA in the present study. (XLSX 3850 kb)

Genes (975): KDELR2, CHIA, CRYZ, CLPX, RBBP8, CHEK1, ONECUT1, POP5, ERH, TRMT10C, CHN2, RIF1, CCNA2, NTM, ACE2, LY96, WNT5B, RAD51, DSCC1, IL16, ADGRG6, CLSPN, SLC25A39, EPHB2, LCP2, BTK, COQ10B, FGG, GLT8D1, NIPSNAP2, SLC1A1, PGAP3, CTSB, CNOT8, SIGMAR1, AKR1A1, FN3K, NCAPH, PLK2, RGS5, CYB5A, ACAT1, IARS2, ELP6, SALL4, GLIS2, MYH15, F7, PIGS, CDK2, WDR77, CRELD2, NR3C2, LGALS2, NOXA1, COTL1, VANGL1, FRY, VAV2, BRCA1, SVEP1, MRPS5, G6PC1, AGL, ELOVL5, MGME1, LTA4H, NR2F6, B4GALT2, CPSF6, SRSF7, PLPP1, TMLHE, NARF, NDUFB1, RPN1, GRB14, NHERF1, OTUD6B, ERBB3, ELOVL6, ATP5MC1, MOSPD1, PDIA3, LMNB2, KPNA2, SLC6A6, SRRM1, RPL9, PTPRU, SLC40A1, CCL5, NIP7, SETX, PDHX, GPR174, TPX2, GOLGA7, DNAJC11, PEX14, IL33R, EIF4EBP1, NT5DC2, FARS2, CYRIA, BCLAF3, ZBTB16, PSPH, SPI1, ABCD3, FSTL1, CALR, SLC16A6, PMPCA, USP4, MST1, ACAA1, PIP4K2A, DRAM1, HNRNPH3, LCAT, ARHGEF10L, DEPDC7, DYNLRB2, HADH, UHRF1, COL5A2, FGFR3, ILKAP, ABCG8, ARPC1B, FABP5, MED24, MMP15, RB1CC1, LMNB1, DOHH, UBA7, TMCO1, ARHGAP15, AHSG, SLCO2B1, NCF4, RPLP1, TINAG, STK25, HAGH, FN1, BZW1, OSGIN1, CENPH, ABHD5, CERCAM, FBLIM1, ASCC3, LHPP, ASS1, GLCCI1, COL1A2, ATG13, AGT, FGFRL1, PRKAG1, PABPC1, NUF2, NCAPG, NUSAP1, CDK1, YKT6, COPS3, PLEKHF2, TRAM2, CNBP, SDF2, SLC25A25, PLEKHA2, GLO1, MRPL33, DLD, GFRA2, LYN, GCSH, EXO1, ATPAF2, IGF2BP1, PYGL, AMDHD1, ICOS, SEC11A, PAQR7, SLC38A10, HHEX, ASB2, PKP2, ATP11C, HMMR, FADS6, POLA1, SLC2A6, NDUFA5, HMOX1, CLDN2, SLC25A3, ACSM5, ATP5MC2, IL2RB, TBCEL, GPX3, ARHGAP10, PFKFB3, C12orf75, SNRPF, RCN1, CDH1, MCM5, HPSE, PTPRC, HNF4A, SOCS2, DHX30, AK1, CKAP2, RABL6, CFL2, IRF1, SRGN, PTK7, ADAM10, PHKG1, AQP11, PIK3R1, HSCB, GATA4, PMP22, PPP1R7, ACO2, HMGN3, MEMO1, HCCS, IGF2BP3, HMGCL, CPT2, MYO1F, CD247, ARHGAP1, SMARCE1, PFKL, MCM10, RFC4, EBNA1BP2, SLC2A13, GPR39, EEF1A1, PID1, BSG, INHBA, POLR1A, EPCAM, SMPD1, MRPL3, SUMO3, ATP2B2, TM6SF1, TRIM24, MRPL21, DBNDD2, RNF43, TMEM263, TMEM183A, HHLA2, CDC45, LAP3, SMARCB1, AARS1, ETNK2, MTERF3, NUDT16L1, PALMD, PTPN6, DROSHA, RFC2, SLC22A16, NMRK1, XPR1, ACOT8, VPS72, LOXL1, ZBTB46, PDE4D, COX6A1, DUS1L, INSIG2, ECI2, SNRPD1, BLMH, ARG2, ENTPD6, CA9, CYB5R2, ATP2A2, B2M, GNPNAT1, BNIP3, PROX1, MUSK, AP3S2, FDX1, IGF2BP2, PRKAG2, GET4, GPHN, OGG1, NARS1, ASMTL, LYAR, HMGA2, SCP2, YBX1, LMF2, PPDPF, IFRD1, SBF1, MYOM1, IAH1, COL3A1, MTFR2, ITK, TMPRSS2, SRSF1, HAAO, TNNC1, MRPL46, PSMC5, BST1, UQCRQ, GATM, NDUFV1, FBXO4, TBL3, ACADL, EOMES, HADHB, SLC17A9, MRPL13, CLUH, CPN1, MDH2, CPSF4, MMP9, TSLIG1, SLC16A2, TTPA, LARP1, ZDHHC6, WDR3, PRXL2A, TSLIG3A, TPST1, MIMS1, PTGER4, ITGA3, BAMBI, TCEA2, ADK, DPYD, ILF2, FOXRED1, MAST2, CLN6, GATA6, LPCAT3, KNSTRN, MRPL18, NAGA, ABHD12B, MTIF2, RAD52, LCP1, MGST1, NDUFS1, MRPS26, DCTD, LIPI, HIBADH, APOA5, SAP130, WEE1, SMOX, GMPR, CENPA, RIN3, ATAD5, BCKDHB, LAMTOR2, GAS6, SPTBN5, TRAIP, GANC, RNPEP, KANK4, U2AF1, PBK, DTX4, SLC6A14, HSPA9, RPS15, NPEPPS, DTL, SMO, CBR4, DCK, SFXN5, DDB1, GALK2, CASP8AP2, MRPS18A, RPLP0, CDCA7, DDRGK1, SLC4A2, ATP5PD, ACSF3, SERPINF1, ATP5PF, CD3E, HID1, ADAMTS2, COXFA4L3, NUCKS1, IDH2, CEP55, TXNDC11, LITAF, HTR7, ABCC3, LACTB, HOOK1, SMC4, TMED3, SPC25, CENPM, PPIB, CST7, MRPS9, NF2, CENPT, DLC1, FABP7, CCKAR, RAPGEF2, FAH, ALOX5AP, HMGB2, CSF1R, STARD8, GZMA, MANF, REPS2, NSUN4, HACL1, PPP2R2C, HDHD5, RALGPS2, DSG2, AIFM2, PHGDH, METTL15, ECI1, MYO1B, ZNF385B, SGMS2, ESD, LSP1, C1QC, PIGR, AGPAT3, PLD5, UTP20, FAM20A, TRIM2, MELK, ANP32E, TBX3, MT4, EEF2, CCT8, UBAP2L, DDX54, QDPR, FASTKD2, NDUFA8, FANCA, SORL1, UQCRC2, FARSA, THBS2, HMGCS2, NCAPD2, KLF11, CYP7A1, PLXNC1, YEATS4, DNMT3A, MAP3K8, G2E3, RAN, ITGB2, NDUFS7, GAMT, APOA1, STAT1, ACAD9, ATP10D, BARD1, NECTIN1, HDAC1, FARSB, AKR1D1, TPPP, TWF1, SRSF3, CCNB2, RHPN2, ASPSCR1, MOCOS, MCAM, FABP1, SUPT6H, SRSF5, THOC5, RPS6, ME1, PWP1, ARRDC4, PRIM1, IGFBP4, YTHDF2, HDLBP, PSTPIP1, RGS1, TRIP13, MRPL45, CHMP4C, HPF1, MRPL37, ARHGEF26, DNAJC2, UPP2, LONP1, EEPD1, SAMTOR, JCHAIN, SLC19A1, CHCHD2, NDUFV2, RAB17, AKAP1, MCPH1, RGS18, CDC7, ADCY1, TMEM69, PIPOX, RTN4IP1, FASTKD4, MLXIPL, OAT, ACAD8, SMC2, SSBP3, PSMC3IP, VIM, NAT10, MRPL10, CTSS, PLAU, PTPRK, UBE2J1, RACGAP1, TERF1, ZNF367, PRRG4, NDUFA10, MCM6, SREBF1, SIGIRR, TUBA1A, NUCLEOLIN, IGFBP2, FNDC1, CRYL1, PTPN5, MFSD1, GINS1, COX7A2, IGSF6, FOXG1, ATP5F1D, MAP2K6, ST13, NLRC3, TKT, LMAN1, IPMK, ARRDC1, TYMS, GSTZ1, RBM33, CLU, RAD54L, BUB1B, SLC16A1, RPL4, MTPN, CDC20, NHLRC3, HSP90AB1, FAM162A, AMN, DNAJA4, CPD, MCM3, NDUFS6, IYD, UTRN, XPO5, HAO1, TPM3, CHTF18, CD8A, MARCO, CCDC137, CDKL5, LAMP3, MRPS31, KDSR, RASSF2, DAZAP1, TBC1D1, PITRM1, CDCA3, IRF8, VSIG10, JMJD8, PDSS1, FBLN1, PRDX1, LHFPL5, TOPBP1, HPGD, GPR137B, ITGBL1, RPS15A, KIF15, COX4I1, PRPS2, SLCO1A2, LSM11, IVD, LDHB, ODF2, CENPL, EPSTI1, AGMO, RALBP1, LRATD1, VPS26B, TSPAN1, PHYHD1, ZPR1, PALD1, GINS2, TFRC, CTPS1, SNX11, AIFM1, FASTKD1, KLF13, PPIC, FOXA1, CSRP2, RPS24, CD83, PPARG, SRL, PHKA1, JAK2, ATP5MC3, PPARGC1B, SLC20A1, TARBP1, C7, ETFA, CCNF, RARS1, TP53BP1, RPL3, AK2, PMPCB, ATP5F1C, FECH, HPS1, ARHGAP25, C1QB, NPM1, AHCTF1, MAT1A, TEX264, TRMT2B, MICOS10, AIMP2, DHRS7, VCAM1, BUD31, SFSWAP, HYCC1, CNNM2, SLC31A1, NGLY1, NDUFS3, UNC13B, HSPE1, ABHD12, GIT1, GOT1, HP1BP3, RRP7A, NRDC, CKB, ATP5MF, G0S2, OGDH, NGF, HNRNPH1, CEBPB, ASXL1, COL5A1, AURKA, TRAPPC12, SHMT1, VWA8, BMAL1, GUSB, KCNMB1, RRM1, MARCKSL1, SLC2A2, ADAMTS17, PTGS2, SLC9A9, KIF11, ABCB11, SNRPC, UBE2C, ANXA11, IFI30, RCL1, CYP39A1, XRCC6, TK1, STOML3, MYBL2, NIPAL4, ILK, TBC1D9, MRPL47, H4C15, IFTAP, HLA-DMA, SLC7A6, BAG3, AKR1B1, CHODL, SCIN, RRP12, KIF20A, LAPTM4B, WDR5, IL18, RPIA, DNAJC27, SLC25A5, CXCR4, MYCBPAP, TMED10, POLR2C, ATP5F1B, NDUFS4, SDSL, GRHPR, NDC80, MRPL2, NDUFB5, INSIG1, RUBCNL, POLDIP2, NDUFB2, ZGPAT, SEC24D, PRELID1, HNRNPA3, MYLK, SLC51A, CHCHD3, TWF2, HABP2, NTMT1, AP2B1, TANGO2, FBH1, RAD21, GLUL, SLC6A9, CENPK, DECR2, NEK2, SLC7A10, ACSS3, SNRPG, ACAT2, EML4, NDUFB6, MCUB, MED6, BUB1, ITPA, TOP2A, SNRPB, PLK4, LAPTM5, FARP1, CYTH4, IL7R, PGAM1, FOXP2, NOB1, KPNB1, CARD11, GCDH, LIPC, FETUB, CDKN3, CD74, WDR90, ADSL, PSMA5, RPN2, TP53I11, UGP2, EREG, MMP23B, HDAC2, DOCK2, ETNPPL, EIF4H, MICOS13, ASB9, DHTKD1, CTH, THRA, AGPAT4, CDK5RAP3, H2AC20, UQCRC1, ACP6, LRPPRC, EIF4G3, SPP2, LPL, CACNA2D2, PSMC6, NRSN1, ACSM3, PLK1, C11orf52, ABCD4, RHOT2, ACACA, CANX, ACTG2, ALDH4A1, PSMD3, CRTAM, TRAP1, TNS1, AHCYL1, EIF5A2, CHP1, TIMM17A, BRCA2, CEPT1, AP1AR, ABI2, FGFR4, TICRR, ITGA4, SAMM50, EZH2, NDE1, BACE2, KLHDC4, EXOC8, POLR2D, SMC6, SLC25A4, DKC1, RSAD2, KIFAP3, SESN1, ZAP70, HLF, ANKH, FKBP3, GADD45B, ALG14, DRAM2, PDHB, WDR4, MCTS1, FANCL, GNMT, PARD3B, USP3, TTC36, ABCG5, DOT1L, CFD, RPS2, LNPEP, RACK1, AQP9, MAN2A2, NAV2, DICER1, RAC2, COMTD1, CEP131, PITHD1, COL4A5, GLDC, MRPL44, ITM2B, PSMD2, ERBB2, KLHL15, CYCS, NUMA1, NQO1, ESCO2, SKA3, PRKACB, POLR2H, SIRT2, RPSA, MRPL9, MTCH1, VWCE, AK4, RPL22, LIMK1, COQ9, CIT, CREM, KIF18B, COQ7, BIRC5, SDC1, NMI, NFKBIA, SRSF6, LGALS3, MFN1, CP, FLII, PHB2
Column: 12864_2018_4891_MOESM9_ESM.xlsx-Sheet1-mRNA
Caption: Several differentially expressed protein-coding genes involved in liver development, such as SNX, CYP7A1, CYP3**9**  Table S9. LncRNAs and its potential target genes that are involved in some key pathways related to the postnatal liver development. (XLSX 897 kb)

Genes (26): MCM3, CDK2, SERPINF1, RAD21, WNT5B, BUB1B, WEE1, HDAC1, RAC2, CHEK1, MCM6, SMO, GADD45B, BAMBI, CCNB2, PRKACB, HDAC2, DTX4, BUB1, CDK1, CCNA2, CDC20, CDC7, VANGL1, MCM5, PLK1
Column: 12864_2018_4891_MOESM9_ESM.xlsx-Sheet2-mRNA

Genes (1124): RAPGEF4, ITGB2, LMNB1, CENPA, NPB, TMEM263, ACAT1, MCM3, PIGR, CCKAR, LLGL2, PSPH, PSMC3IP, LCP2, CHCHD2, GINS1, MYO1F, SNRPD1, TMPRSS13, IGSF21, HORMAD2, SLC17A9, SLC38A10, VWA8, COQ6, EOMES, POLR2D, TBX3, PRKAG1, FASTKD2, LAP3, AGMO, PGAM1, ATPAF2, CCNY, SMO, SNRPB, TMEM69, MATK, MYC, NHLRC3, LAMP3, RNF213, PRKCH, TARBP2, NDUFS2, FAH, RPN2, GLT8D1, NCOR2, SLC30A10, TAP2, PTDSS2, DDX54, SMAD1, FBLN1, OSGIN1, ACSL5, CENPH, TOPORS, THG1L, AURKA, FRMD4B, HIBADH, BCKDHB, MMP9, CCNB2, PDSS1, SIGMAR1, SIK3, SRL, RCBTB1, CDK5RAP3, ITK, EML4, CPT2, NAT10, ANPEP, DPYD, SAMD8, UHRF1, SVEP1, CEBPB, IL13RA1, LYN, NDUFS1, MRPL46, XPNPEP1, MRPL44, ADCY1, MARCKSL1, COL6A3, PLEKHA2, HLF, PGAP3, NR2F6, AIFM1, GNG4, MUSK, JCHAIN, KIFC1, SLC16A1, MRPL2, ALG14, MAK16, MYO1A, PLAU, MRPL14, RCN1, MELK, SLC6A14, RGS1, MYO1B, ZWILCH, RUBCNL, P2RY4, TMED3, ELOVL5, MRPL10, TUBA1A, PSMD2, WEE1, LY96, BAMBI, NDUFS6, TKT, NT5C3B, PAQR7, SLC31A1, COLEC11, RAN, FBH1, NUFIP2, CLYBL, FARSA, CPN1, FDXR, SMC2, ATN1, AP3S2, ARG2, AGPAT4, FA2H, MRPL21, EREG, HAAO, TP53INP1, LPGAT1, CCNG1, CFD, LHPP, JUP, C1QBP, UNC5A, ADCY7, AK1, NEK6, OPA1, PID1, SCD, INTS13, NCAPG, SMARCE1, GATM, SRGN, TINAG, ABCD3, HMMR, CDK2, RGS5, RCC2, SMARCB1, TMED10, PSTPIP1, RUSC2, SEC11A, TRAIP, CYB5R2, RASSF2, ZNF385B, SLC6A6, FABP1, PRKCB, GATA5, FYB1, MDH2, MRPL55, SEMA3B, SCO1, TPX2, GALK2, SLC4A4, MIB2, DNAJC12, NSUN4, SLC2A2, CREBRF, AK2, NDC80, CHCHD3, ABCB11, CD38, RFC5, AMN, MCM5, ATAD5, IARS1, JAK2, DDX18, MCM2, CHN2, KIF18A, GREB1L, EPHB2, KCNT2, IAH1, TEX264, POLR1A, SELENOI, ACSS3, CDCA7, SNRPF, MRPL37, TMEM254, NUP93, ZAP70, FOXA1, PSMG2, CEP78, GLCCI1, CARD11, FDX1, NUCLEOLIN, LAMB1, PITRM1, KIF23, EPHX2, ADAMTS2, FADS6, IL20RA, SSRP1, USH1C, AP1AR, EPHA4, PTPN22, ANAPC2, SLC51A, SALL4, TSPAN4, NR3C2, PES1, HERPUD1, PEX14, XPNPEP2, COX6A1, MOCOS, NPM1, OGG1, GINS2, RNPEP, NECTIN1, MYBBP1A, CXCR4, PRRG4, MMACHC, LSM11, SPC25, SLC2A9, SEC14L5, HLA-DMA, SLC25A25, PTGS2, CCDC47, DCLK3, TTK, ACOT8, P2RX7, HUNK, EXOC8, RPS2, CTH, GNPNAT1, ILF2, ACOT11, NFYC, PPIC, FETUB, SORL1, FLII, PGPEP1, NFIB, PTPRK, PPP1R3B, G2E3, ARHGEF10L, DOT1L, DOCK2, OSBPL3, ENTREP2, GPR174, PLK1, TFCP2L1, MAP2K6, PDIA3, DSCC1, MYO6, LPL, RAD54L, NT5DC2, ACSM3, NMRK2, IGF2, ICOS, EZH2, DBNDD2, IGF2BP1, AXIN2, CRTAM, NUDT16L1, CTDSP1, DTL, CROT, SYNGR1, MTCH1, UQCRC1, VPS72, ABHD12B, KPNB1, RGS18, ERH, COQ7, LAPTM4B, IP6K2, NIP7, CHP1, ACSF3, GLUL, ZDHHC9, TRMT10C, FREM2, TOP2A, EIF5A2, HTRA1, DECR2, XXYLT1, RAPGEFL1, FGFR1, NCLN, SLC40A1, PDZK1, PLCD4, SCPEP1, DNPEP, MST1, MGRN1, TNFSF10, TRMT2B, NDUFS7, EXO1, XPR1, DNMT3A, CALR, RMDN1, THRB, ARHGEF11, GPX3, C1QTNF8, PFKL, PPARG, FOXG1, PPIL1, TMCO1, FECH, ANO1, RGN, IGSF9, USP2, DEPDC1, SERPINF1, SIRT3, LGALS2, ERBB3, KIF15, MARCO, E2F8, MGST1, ANKRD16, STARD3NL, BTK, AGRN, NOXA1, PLK4, KCNMB1, SLC41A2, OGDH, ACLY, WDR77, PTK7, DNAJC11, CIITA, LIPA, AKAP1, ARMC9, ALOX5AP, FN3K, MEMO1, LGALS3, MED24, ATRNL1, NCOA1, TJP3, RAD21, IFTAP, TICRR, PPP1R7, PACSIN1, IFRD1, PRELID1, TBC1D9, SLC25A39, SYNCRIP, IFI30, ADSL, IGFBP2, LAPTM5, LNPEP, GLDC, CNKSR1, DNAJC27, HNRNPK, EPSTI1, MOSPD1, GPR146, MCM6, SDF2, TMPRSS2, GAS2, ACADL, ITGA3, STX7, DERL3, MRPS9, NDUFAB1, CDCA3, SLC6A9, ATP10D, NEK2, PLA2G15, IGF2BP3, MERTK, SLA, RALGPS2, SBF1, PIPOX, LPCAT3, PYGL, HPF1, CBR4, ABHD6, UQCRQ, GIT1, NPM3, CDKL5, HGD, CD83, WDR5, DCK, NDUFB6, SLC26A5, TMEM115, PHKA1, SLC6A12, IL2RG, DNAJC6, C6, SREBF1, KIF11, SLC52A3, ATP5MC3, PIF1, PIGS, NUF2, TTPA, UQCRC2, MRPL45, STK25, KIF14, RAB17, TPPP, CHAC1, NDUFV1, NDUFV2, KIF24, DYNLRB2, EIF4EBP1, SAMD12, CD3E, ARAP2, TAPT1, CIT, PTPRC, RCL1, RAB5B, GPAM, TERF1, NABP2, VPS26B, MRPL15, ABCG5, BUB1B, MYRF, GAR1, SCAP, GADD45B, SKIL, NOB1, KLHDC4, SH2D4A, WNT5B, UBAP1, PMPCB, ADAP1, ACAD8, IL18, DLST, PWP1, PPDPF, PCDH7, ARID3B, BRCA1, SDC1, GLCE, IVD, ECI1, GM2A, DOCK10, BLMH, ARRDC1, ARHGAP10, NHSL3, FBXO39, SLC4A2, EME1, PLK2, MRPS28, CREM, C11orf52, IRF1, DUSP22, ATP5MC2, PTGER4, FANCA, FASTKD4, CD74, RFC2, SQSTM1, VCAM1, RRP7A, SH2D1A, PTPN5, HSPA9, SAP130, PCCB, POLR2H, CDKN3, DNAJA3, MAD2L1, RPLP0, CRYL1, ATP2A2, COQ10B, LIPI, CDK1, CLUH, NBEAL1, NFKBIA, FAAH, CYTH4, RUBCN, RBPJ, FAM20A, AK4, SH2D3C, SLC16A2, FN1, KLHDC3, BNIP3, BRCA2, INHBA, COMTD1, HEBP1, LHFPL5, CSRP2, HMGA2, HMOX1, SLC16A6, HAGH, RBBP8, IL16, SLC16A12, XPO5, ENTPD6, UQCRB, HOGA1, CCL5, NHERF1, DNAJA4, UNC13B, WDHD1, PHYHD1, MRPL33, ORC4, PLXNC1, ARPC1B, NAGA, NID1, KDELR2, HMGN3, MTFR2, AADAT, IMMT, BUB1, LMF2, MRPL3, PPARGC1B, MTERF3, FABP5, PRKAG2, LARP4, GRB14, ASAP3, RFC4, HNRNPA3, RRM1, MRPL9, FNIP2, CD274, SCUBE2, TNPO3, SLC25A5, TP53I11, NPHP3, NDUFB2, ITGA4, CYP27A1, RHOBTB1, SUSD6, CST7, CRLF2, IKZF1, AOAH, RTN4IP1, PFKFB3, PTPRU, OAT, ADGRG6, NOLC1, INSIG1, CDH1, GPRC5C, EWSR1, PIK3IP1, LRPPRC, IDH2, TTC36, CA9, SLC9A9, GMPR, CCDC137, CLU, TMEM161A, TPCN2, ABCD4, HSCB, PTPN2, SMOC1, PABPC1, WDR81, GPR39, YBX1, UAP1, DCT, SPDYA, UPP2, MYO18A, HABP2, CBX5, ACO2, LRATD1, HCCS, IL33R, CCNI, CENPI, FAT1, KANK4, TSLIG1, LONP1, FAM168A, GNMT, AIFM2, HNF4A, ZBTB16, COMT, COL5A1, WDR4, DDB1, DNASE2B, COL4A5, MEIOB, FKBP3, KNTC1, ASS1, ATP5F1B, KLF13, COTL1, NONO, ST8SIA4, GRHPR, KPNA2, DHTKD1, PLD5, NRBP2, NF2, PRDX4, CCNA2, HDHD5, ASPM, AQP9, MPI, UBA7, SNX11, PLPP1, BIRC5, SPP2, VAV2, CLCN2, PNPLA8, CHTF8, MTPN, EPB41L3, RILPL2, IL2RB, SLC25A4, CRELD2, NCAPH, SAMD4A, MIPEP, NDUFA5, CLN6, RNF43, TOMM70, LYAR, ST3GAL5, WASF2, SDSL, C1QB, COX4I1, CYBB, TAGAP, RSAD2, RHPN2, CSF1R, EPB41L5, ABCG8, PKP2, SLC2A6, TRIP13, SGO1, ASMTL, NRSN1, SPTBN5, CENPK, MAP3K8, SMPD1, NCF4, COL3A1, NQO1, VSIG10, SMOX, WDFY4, POGLUT3, ANKH, PHB1, CHMP4C, SLC46A3, TMEM98, PTMA, HSP90AA1, ASB2, HSP90AB1, SLC20A1, LDHB, CDK18, ITPA, DSG2, CENPP, REPS2, NLRC3, ATP5F1D, GTSE1, HOOK1, SMYD1, MRPS22, IARS2, PSMA5, BLTP3B, CCNF, RPLP1, LARP1, CAPSL, ATP5PD, OTUD6B, THBS1, CHTF18, CENPM, PDK4, CPSF4, NTMT1, POLA1, HDLBP, FBN2, GDPD5, SUCLG1, GOT1, MMP23B, NDUFB5, ATP5MF, SLC6A4, RRP9, RHOT2, ELP6, ACTG2, RIF1, YKT6, FGG, NCAPG2, B2M, ALDH4A1, NDUFA8, ERI3, DRAM1, NPEPPS, ROBO1, ZNF609, UBE2T, CHEK1, TWF1, PARVG, LCAT, PEMT, TYMS, HHEX, RACGAP1, MCTS1, KCTD17, FNDC1, ACSL3, EBNA1BP2, SLC2A10, HACL1, TNNC1, THBS2, FARP1, CCDC61, THNSL2, APOA1, CHCHD4, TMEM214, SCAMP4, AQP11, SLC22A16, PLEKHA6, CENPN, PHKG1, TNK2, RIN3, PHF19, RPSA, CD247, PHPT1, CACNA2D2, UROC1, GAMT, COL1A2, SFXN5, SKA3, PRUNE1, VWCE, FSTL1, MRPS5, PDCD1LG2, DNA2, MBD3, HADHA, CHDH, TRANK1, AGT, PLEKHA7, SHMT1, BST1, TRAP1, INPP5D, HTR2B, ETFA, HMGCS2, ANXA11, HMGB2, ACAA1, PSMC5, DTX4, IRF8, RAC2, CDC45, NUMA1, TRIM2, LOXL1, UTP20, PHB2, CDT1, MAGI1, NUDCD3, ALG3, SIRT1, LARGE2, AP1B1, MAT1A, ELOVL6, BSG, FANCL, BARD1, ARHGAP18, CYB5A, PEX6, CENPF, RBFOX2, CHODL, AIMP2, MRPL47, KNSTRN, ATP5MC1, ATP2B2, UBE2C, MT4, LSP1, FRY, LIMK1, G0S2, UBAP2L, USP4, CLDN2, TBL3, COX7A2, RXRG, LMNB2, SLC29A1, CEP131, ACE2, ELMOD2, CTSS, HADH, HELLS, ACAD9, DTWD1, TRAM2, MYH15, SAMM50, MED6, SPI1, TAP1, NIPSNAP2, ITGBL1, TMEM183A, RPIA, DDRGK1, PSTPIP2, KIF20A, KIFAP3, CYFIP2, ETNPPL, AGPAT2, ELOVL1, PNPO, GCDH, DUT, COL18A1, DNM1, UCHL3, TMEM184A, KIF18B, SEMA4D, SLC23A1, NUCKS1, TACC3, GJC1, NDUFS3, SLC19A1, TM6SF1, VDAC2, ATP5IF1, TYRO3, POP5, GLIS2, DIS3, ARHGEF39, CERS2, LCP1, HPSE, SRSF5, CYP7A1, PRDX1, ENPEP, AKR1B1, AKR1D1, DYNC1I1, ERC1, CTPS1, MYCBPAP, RAD51, MOGAT1, MAPRE1, GZMA, CDC7, TWF2, G6PC1, NUSAP1, C12orf75, UGP2, ACAT2, TK1, MTRFR, MYLK, PAPLN, INSIG2, SIPA1L2, DHRS7, SLC7A10, SLC67A1, WDR86, GFRA2, FGFR4, COL5A2, NRDC, CREG1, NDUFA10, SLC25A48, FGD3, SPINT1, AHSG, ODF2, LITAF, PLA2G4A, TFRC, CYCS, PPRC1, FARSB, MRPL18, STOML3, IGFBP4, FGFR3, FGD4, MICOS13, MMP15, NDE1, SLCO2B1, FABP7, LSM6, SRRM1, C7, SIGIRR, CHRM2, NSD2, ABHD5, PYCR3, FKBP5, DLD, DST, DNAJC2, PPIB, ZDHHC6, MTMR4, LSM4, BEND3, FAM162A, LIPC, HAO1, SLC25A3, CERCAM, IL7R, PSMD13, CAST, GAS6, HNRNPH3, SLC19A2, KDSR, MYO5A, PBK, MCTP1, IYD, ABI3BP, MANF, NDUFB10, AARS1, ETNK2, NIPAL4, CKAP2, MCAM, MAP3K7CL, SLC1A1, COXFA4L3, GANC, SCIN, CDC20, MPRIP, BACE2, ONECUT1, MCM10, ARHGEF26, PMPCA, DDX24, KLF11, CLSPN, GATA4, EXOC3L4, NTRK2
Column: 12864_2018_4891_MOESM4_ESM.xlsx-Sheet2-gene_name
Caption: livers relative to the immature livers in breeder roosters (Fig. 2a and Additional file **4**)  Table S4. Summary of differentially expressed protein-coding genes between mature livers and immature livers in chickens. (XLSX 498 kb)

Genes (129): ACSF2, CMTM8, KLF12, GPT2, CHCHD3, GREB1, XKR6, VPS13D, NCMAP, KLF13, HYCC1, DENND1B, CDKL5, YES1, PPFIA2, HBEGF, FRS2, IGFBP3, TUBA1A, CPNE8, UBE3D, ZNF292, RASSF9, GTF2A1, LRMDA, RNF11, GCNT2, PUDP, CRIM1, HMGA2, PEPD, BRIP1, ACYP2, PLN, BMPR2, TOX, EEF2, TPK1, FLT1, UGCG, POC1B, VPS35L, LRCH1, WDR19, SETBP1, PPP1CC, EZH2, RNFT2, LCORL, MB21D2, CYRIB, ST3GAL6, MAOA, PNISR, PTEN, TRHDE, RTKN2, CNN3, NCOA1, APOA1, TMEM106B, WWP1, RAP1B, TMEM266, BCL2, KCNK5, CRADD, ZNF384, HMGCLL1, TMTC2, ALB, ADARB1, PHLPP1, GPATCH1, FZD3, CHCHD7, SIAH1, ZNF236, NID2, SWAP70, TMEM245, MED15, UBAC2, ADAMTS18, TENT5B, CEP85L, CDIN1, NDFIP2, CNTN5, DAGLB, SERTAD2, SATB1, HS3ST5, CFI, AMBP, RAB20, PPM1H, GAB1, PRPF3, PEX2, AKAP19, GPC5, CALCRL, FGB, PPDPFL, APOB, ZNF804B, LRRC58, INPP4B, GLUL, UPF3A, SMCHD1, QKI, PHKA1, FOXA1, POP1, TTC38, RPRD1A, DAAM2, KATNBL1, FOLH1, PTH1R, NR2F2, VWF, NEMF, ZFAND6, MICU2, TCF7, TMEM181
Column: 12864_2018_4891_MOESM2_ESM.xlsx-1_lncRNA_Prediction_expression-gene_name
Caption: million valid reads were obtained from each sequencing library (Table 1). By using TopHat [**2**]  Table S2. Summary of lncRNAs identified in the chicken liver libraries. 1. Class code: “x” represent the antisense lncRNAs, “o” represent the sense lncRNAs, “j” represent the intronic lncRNAs, “i” represent the intron lncRNAs, and “u” represent the intergenic lncRNAs; 2. Known/Novel: We used reference genome download on Ensembl (galgal 5). However, there weas few annotated lncRNA in gga5 gtf files. As a result, all novel assembled transcripts (> 200 bp) by cufflinks with non protein-coding potential were labelled as novel lncRNAs. (XLSX 290 kb)

Paper: PMC6020324
